Paper: PMC6234788
Gene lists read by software from the paper's tables and supplementary files (Rummagene). Names were converted to human gene symbols, whatever the organism studied; row order is not kept.

Column: 12881_2018_708_MOESM1_ESM.docx-26-Haplotype
Caption: The characteristics of the analysed SNPs are shown in Additional file **1**  Detailed methods and results. (DOCX 367 kb)
Genes (10): ASAH1, ATM, CTSG, DOCK11, GC, GCA, GCG, GGT1, ITGA2B, TG

Column: 12881_2018_708_MOESM1_ESM.docx-32-Transcription_factor
Caption: The characteristics of the analysed SNPs are shown in Additional file **1**  Detailed methods and results. (DOCX 367 kb)
Genes (6): CTCF, EBF1, MAX, MAZ, MYC, RELA

Column: 12881_2018_708_MOESM1_ESM.docx-34-Transcription_factor
Caption: The characteristics of the analysed SNPs are shown in Additional file **1**  Detailed methods and results. (DOCX 367 kb)
Genes (23): AR, BCL11A, EGR1, ENO1, ETS1, ETV7, GABPA, HNF1B, HNF4G, HOXD13, IRF1, IRF8, NR0B1, NR2E3, NR3C1, NR3C2, PLAG1, RREB1, SMARCC2, STAT1, TLX1, ZBTB7B, ZSCAN4
